Paper: PMC8722076
Source: Rummagene, which extracts columns of genes from supplementary tables. Genes are given as human symbols even where the study used another organism, and not in the table's order.

Column: 12885_2021_Article_9116.nxml--Gene
Caption: the level of CD33 expression, we analyzed 86 patients in this retrospective study. In 6**2**  Some genes with a high frequency among gene abnormalitiesFLT3IDH2RUNX1ASXL1KITDNMT3AIDH1TP53AML1/ETOU2AF1NRASBCORCEBPATET2WT1HOX11NPM1
Genes (16): ASXL1 BCOR CEBPA DNMT3A FLT3 IDH1 IDH2 KIT NPM1 NRAS RUNX1 TET2 TLX1 TP53 U2AF1 WT1
